Source: Rummagene, which extracts columns of genes from supplementary tables. Genes are given as human symbols even where the study used another organism, and not in the table's order.

Genes (59): MSH2, IDH1, ESR1, SF3B1, BRCA1, PDGFRA, AKT3, SMARCB1, GNA11, PALB2, ZEB1, ATM, FOXL2, PTEN, GNAQ, MAPK1, PIK3CA, BARD1, RB1, NBN, MAP2K2, KDR, KRAS, KIT, CYP19A1, PARD3, TJP1, MAP2K1, SMARCA4, BRCA2, SNAI3, BAP1, BRIP1, HRAS, BIRC5, POLE, TERT, RAD51C, POT1, MDM2, PPP6C, ERBB2, ARID1A, F11R, CCND3, CDKN2A, JAM3, MAPK3, CDH1, SNAI1, ZEB2, AKT1, MET, TP53, RAD51D, MLH1, MSH6, CCND2, MLH3
Column: 41598_2018_26040_MOESM2_ESM.xlsx-Supplementary_Table_S1-Unnamed_14
Caption: Mutation report of all detected variant processed by Nextgene

Genes (14): CDH1, TP53, TJP1, BARD1, SF3B1, BAP1, GNAQ, MSH2, PARD3, MET, SNAI3, MLH3, GNA11, ATM
Column: 41598_2018_26040_MOESM2_ESM.xlsx-exonic_variants_from_Table_S1-Gene_Chromosome
Caption: Mutation report of all detected variant processed by Nextgene

Genes (13): CDH1, MSH2, MET, TP53, ATM, TJP1, SF3B1, BAP1, GNAQ, GNA11, PARD3, SNAI3, MLH3
Column: 41598_2018_Article_26040.nxml--Gene_exon

Paper: PMC5955881
